Paper: PMC3083348
Source: Rummagene, which extracts columns of genes from supplementary tables. Genes are given as human symbols even where the study used another organism, and not in the table's order.

Column: 1471-2105-12-91.nxml--Gene_name
Caption: The current version of dbOGAP contains **1**  O-GlcNAcylation and phosphorylation occurring at identical or adjacent (+/- 4 amino acids) serine/threonine (S/T) sites of O-GlcNAcylated proteinsRRP1BCDKN2AIPVIMSPTBN1TPRRANBP2HIST1H3AKRT8MYCNUMA1PHBEMSYNUP214CRTC2CAMK4FOXO1BPTFHCFC1KRT18POM121RBM14AKT1ATXN2LSNCAIKBKBEsr1Sptbn1BsnSyn1Ablim1SktEpb49Rbm14CebpbSorbs1Esr2Akt1Nos3Sp1LbrMaptPrkcbPrkcdPrkcePrkcgGapdhSV40gp6
Genes (25): EMSY KRT8 HCFC1 IKBKB KRT18 POM121 NUP214 CRTC2 RANBP2 PHB1 SPTBN1 CDKN2AIP BPTF VIM MYC RBM14 AKT1 RRP1B ATXN2L CAMK4 TPR FOXO1 NUMA1 H3C1 SNCA
